Paper: PMC6687534
Gene lists read by software from the paper's tables and supplementary files (Rummagene). Names were converted to human gene symbols, whatever the organism studied; row order is not kept.

Column: 41375_2019_403_MOESM9_ESM.xlsx-Sheet1-Unnamed_17
Caption: Proteomic Analysis of IKZFs complex
Genes (588): A2ML1 ACAP2 ACIN1 ACTB ACTBL2 ACTC1 ACTG1 ACTL6A ACTN1 ACTN4 ACTR2 ACTR3 AHNAK AIFM1 AIMP2 AKAP8 ALB ALYREF ANKRD27 ANXA2 ARG1 ARHGEF2 ARID2 ARID5B ARPC3 ARPC5L ASPM ATAD3A ATP5F1A ATP5F1B AZGP1 BAG2 BCL2L2-PABPN1 BCLAF1 BCOR BLMH BMP8B BOLA2B C1QBP CAD CALML3 CALML5 CALR CALU CAMSAP3 CAPRIN1 CAPZA1 CAPZA2 CAPZB CASP14 CAT CBFB CBX3 CBX4 CCDC88A CCDC88C CCNB1 CCT2 CCT3 CCT4 CCT5 CCT6A CCT7 CCT8 CDC37 CDC5L CDC73 CDSN CEP55 CEP70 CFL1 CHCHD2 CHD3 CHD4 CHD7 CHD9 CHERP CKAP5 CLNS1A CLTC CNBP COPRS CORO1C CPEB2 CPSF6 CRTC2 CSNK2B CST4 CSTA CSTB CTBP1 CTSD CTSV CUL2 DBN1 DCD DDB1 DDX1 DDX17 DDX21 DDX3X DENND1C DHX15 DHX9 DLAT DNAJA1 DNAJA2 DNAJA3 DNAJB6 DNAJC10 DPP7 DSG1 DSP EEF1B2 EEF2 EFTUD2 EIF4A3 EIF4B EIF4G1 EIF6 ELAVL1 ELOB ELOC EMD ENO1 EPB41 EPB41L2 EPRS1 ERH ESS2 ETAA1 EXOSC10 FABP5 FARP2 FBL FBXO3 FIP1L1 FLG FLG2 FLNA FOXRED1 FTSJ1 FTSJ3 GADD45GIP1 GANAB GAPDH GAR1 GATAD2A GDI2 GID8 GM2A GPATCH4 GRN GRWD1 GSE1 GSN H1-2 H2AC1 H2AC25 H2BC12 H2BC3 H4C15 HADHA HAT1 HAX1 HCLS1 HDAC1 HDAC2 HDGF HLA-A HNRNPA1 HNRNPA2B1 HNRNPA3 HNRNPAB HNRNPD HNRNPF HNRNPH1 HNRNPH2 HNRNPH3 HNRNPK HNRNPL HNRNPM HNRNPR HNRNPU HNRNPUL1 HNRNPUL2 HP1BP3 HRNR HSP90AA1 HSP90AB1 HSP90B1 HSPA1A HSPA2 HSPA5 HSPA6 HSPA9 HSPB1 HSPD1 HSPH1 HTN1 HYOU1 IGF2BP3 IKZF2 IKZF3 ILF2 ILF3 IPO8 IRF4 IVNS1ABP JAK3 KARS1 KDM1A KHDRBS1 KIAA1217 KIF11 KNL1 KPNB1 KRT1 KRT12 KRT15 KRT16 KRT17 KRT2 KRT3 KRT31 KRT34 KRT5 KRT6A KRT6B KRT6C KRT73 KRT75 KRT77 KRT79 KRT80 KRT86 KRT9 KRTAP3-1 KRTAP4-5 LARP1 LARS1 LAS1L LCN2 LGALS7B LGMN LIMA1 LMNA LMNB1 LONP1 LSM11 LSM14A LSP1 LYZ MACC1 MAD1L1 MAGED2 MATR3 MAX MBD2 MBD3 MCM3 MCRS1 MDC1 MDH2 MFAP1 MGA MKI67 MLF2 MRPS35 MRPS9 MSI2 MTA1 MTA2 MTREX MVP MYCBP MYCBP2 MYH10 MYL12B MYL6 MYO1C MYO1D MYO1E MYO1F MYO6 NACA NCOR1 NCOR2 NHP2 NONO NPM1 NUCLEOLIN NUDT21 NUFIP2 OGT OTUD4 P4HB PABPC1 PABPC4 PARK7 PCBP2 PCGF6 PCMT1 PDHA1 PDHB PDIA3 PDIA6 PELO PFKFB3 PFN1 PGAM1 PGK1 PHB2 PHC3 PIK3R4 PIP PKM PKP1 PKP2 PLEC PLRG1 PNN PNPLA6 POC1A POC1B POF1B POLDIP3 POLR2A POTEE POTEI PPIA PPIL4 PPM1B PPP2CA PPP2R1A PPP2R2A PPP6R1 PRCC PRDM1 PRDX1 PRDX2 PRH2 PRMT1 PRMT5 PRPF19 PRPF6 PRPF8 PRPS1 PRPS2 PRPSAP1 PRPSAP2 PRR12 PRR4 PSMA1 PSMA2 PSMA3 PSMA7 PSMB1 PSMB2 PSMB3 PSMB4 PSMB7 PSMB8 PSMC1 PSMC2 PSMC3 PSMC4 PSMC5 PSMC6 PSMD14 PSMD2 PSMD3 PTBP1 RACK1 RAE1 RALY RANBP10 RANBP9 RBBP4 RBBP7 RBM10 RBM14 RBM17 RBM34 RBM39 RBMX RCN1 RCN2 RCOR1 RESF1 RFC1 RIF1 RIOK1 RMND5A RNPS1 RPL10A RPL11 RPL12 RPL13 RPL14 RPL17 RPL18 RPL18A RPL19 RPL21 RPL22 RPL23 RPL23A RPL24 RPL26 RPL27 RPL27A RPL29 RPL3 RPL30 RPL31 RPL32 RPL35A RPL36 RPL37A RPL38 RPL4 RPL5 RPL7 RPL7A RPL9 RPLP0 RPLP1 RPLP2 RPS10 RPS11 RPS13 RPS14 RPS15 RPS16 RPS17 RPS18 RPS19 RPS2 RPS21 RPS23 RPS24 RPS27 RPS27A RPS28 RPS3 RPS3A RPS4X RPS5 RPS6 RPS7 RPS8 RRBP1 RSL1D1 RUNX1 RUNX3 RUVBL1 RUVBL2 RYBP S100A11 S100A14 S100A7 S100A8 S100A9 SAFB SART1 SART3 SATB2 SBSN SCYL2 SDHA SERBP1 SERPINB12 SERPINB3 SF1 SF3A1 SF3A2 SF3A3 SF3B1 SF3B2 SF3B3 SF3B4 SF3B5 SF3B6 SFPQ SLAIN2 SLC25A5 SLC4A1AP SMARCD2 SMG7 SMNDC1 SMTN SNRNP200 SNRPA SNRPA1 SNRPB2 SNRPC SNRPD1 SNRPD2 SNRPD3 SNRPE SNRPG SNRPN SON SPC24 SPINDOC SPTAN1 SPTBN1 SQSTM1 SRCAP SRP14 SRRM1 SRRM2 SRRT SRSF1 SRSF10 SRSF2 SRSF3 SRSF4 SRSF6 SRSF7 SSBP1 STATH SUGP1 SUN2 SVIL SYNCRIP TAB1 TAGLN2 TARDBP TBL1XR1 TCF12 TCF4 TCP1 TET2 THRAP3 TIMM50 TMA16 TMOD3 TMPO TNRC6B TOP1 TOP2A TOP2B TPM3 TPP2 TRA2A TRA2B TRIM21 TRIM28 TUBA1A TUBA1B TUBA1C TUBA4A TUBB TUBB3 TUBB4B TXN U2SURP UBAP2L UBR5 UPF1 USP15 USP7 USP9X VCP WDR1 WDR26 WDR5 WDR6 WDR77 WDR82 WDTC1 WTAP XRCC5 YBX1 YBX3 YPEL5 YWHAQ YY1AP1 ZBTB34 ZBTB38 ZC3H18 ZC3HAV1 ZCCHC8 ZNF217 ZNF281 ZWINT
